Gene lists read by software from the paper's tables and supplementary files (Rummagene). Names were converted to human gene symbols, whatever the organism studied; row order is not kept.

Genes (19): ARID1B, BATF3, BHLHE40, EGR3, ETV3, ETV6, FOS, FOXN2, HIVEP1, IRF5, JUNB, KLF6, MEF2D, MNT, RBPJ, REL, SREBF2, SUGT1, TGIF1
Column: cd-20-1145_table_s9_suppst9.xlsx-Coltron_TFs_cDC-Vehicle
Caption: Click here for additional data file

Genes (23): ARID1B, BCL6, BHLHE40, EGR3, ETV3, ETV6, FOS, FOSB, FOXN2, HIVEP1, IRF5, JUN, JUNB, KLF13, KLF3, KLF6, MEF2D, MNT, PAPOLG, RBPJ, REL, TGIF1, YY1
Column: cd-20-1145_table_s9_suppst9.xlsx-Coltron_TFs_cDC-Panobinostat
Caption: Click here for additional data file

Genes (38): ARID1A, ARID1B, CDC5L, CIC, DDIT3, ETS1, ETV6, FLI1, FOXP1, HDAC5, HIVEP1, HIVEP3, IKZF1, IRF1, IRF5, IRF8, JUNB, JUND, KLF13, KLF2, KLF6, MEF2D, MNT, MYNN, NFATC1, PRDM15, RARA, RFX1, RPS6KA1, RUNX1, SPIB, SUGT1, TCF4, TSC22D3, UBTF, USF1, ZBTB7A, ZNRF3
Column: cd-20-1145_table_s9_suppst9.xlsx-Coltron_TFs_pDC-Vehicle
Caption: Click here for additional data file

Genes (53): ARID1A, ARID1B, ATF6B, CDC5L, CIC, DDIT3, ETS1, ETV6, FLI1, FOS, FOXP1, HDAC5, HIVEP1, HIVEP3, IKZF1, IRF1, IRF5, IRF8, JUNB, JUND, KIF11, KLF13, KLF2, KLF6, MEF2A, MEF2D, MNT, MYNN, NFATC1, NFKB1, NR3C1, PARD6B, PRDM15, RARA, REL, RPS6KA1, RUNX1, RUNX3, SP1, SP3, SPIB, STAT3, TCF4, TSC22D1, TSC22D3, UBTF, USF1, YY1, ZBTB1, ZBTB25, ZBTB7A, ZEB2, ZNRF3
Column: cd-20-1145_table_s9_suppst9.xlsx-Coltron_TFs_pDC-Panobinostat
Caption: Click here for additional data file

Paper: PMC9355625
